Paper: PMC5368691
Source: Rummagene, which extracts columns of genes from supplementary tables. Genes are given as human symbols even where the study used another organism, and not in the table's order.

Column: genes-08-00087.nxml--Target_Gene
Caption: Some of the mentioned examples about therapeutic approaches to modulate splicing are summarized in **Table 2**  Examples of splicing-based therapeutic approaches (see text for details)DMDSMN2COL7A1MAPT1APOBCFTR10COL6A3GH1
Genes (8): APOB, CFTR, COL6A3, COL7A1, DMD, GH1, MAPT, SMN2
